Gene lists read by software from the paper's tables and supplementary files (Rummagene). Names were converted to human gene symbols, whatever the organism studied; row order is not kept.

Genes (5): N4BP2, GOLPH3, RFWD3, USP44, BIRC6
Column: biology-14-00223.nxml-Table_2-Unnamed_2

Genes (13): HGF, TPM3, ZNF80, BRAF, DES, MDM2, HOXD4, ERBB4, GPR21, ATP5PF, MAP2K2, UBE2E3, ME1
Column: biology-14-00223.nxml-Table_3-Gene_Symbol

Genes (29): DPP6, KRCC1, KCNA4, BRAF, CDK6, CRLF1, CORO2B, SUB1, STRN, KCNA6, GLI4, HGF, DNAAF9, PRMT5, FOXA3, ACTG1, NR4A2, METAP1, ATP5PF, PTPRT, PPIL1, NDUFS6, MAP2K1, DPH6, TGM3, CD74, KDM6A, TPR, GRAP
Column: biology-14-00223.nxml-Table_4-Gene_Symbol

Paper: PMC11939803
